Paper: PMC6073802
Gene lists read by software from the paper's tables and supplementary files (Rummagene). Names were converted to human gene symbols, whatever the organism studied; row order is not kept.

Column: ijms-19-01891.nxml--Gene
Genes (5): GJA1, GJA4, GJA5, GJC1, NOS3
